Source: Rummagene, which extracts columns of genes from supplementary tables. Genes are given as human symbols even where the study used another organism, and not in the table's order.

Genes (8): MMP10 MMP8 MMP3 MMP9 TIMP4 MMP13 MMP2 TIMP1
Column: PJMS-36-1025.nxml--MMP_Type
Caption: to 0.658. Among them, MMP-3 had the highest AUC of 0.658 (95% CI: 0.536-0.756; **Table-III**)  ROC Curve Analysis for MMPs/TIMPsAUCMMP-1MMP-2MMP-3MMP-8MMP-9MMP-10MMP-13TIMP-1TIMP-2TIMP-4

Paper: PMC7372687
